Paper: PMC12146230
Gene lists read by software from the paper's tables and supplementary files (Rummagene). Names were converted to human gene symbols, whatever the organism studied; row order is not kept.

Column: 43556_2025_Article_275.nxml-Table_3-Non-Histone
Genes (12): ALKBH5, DCBLD1, HK1, HK2, HMGB1, NEDD4, NLRP3, PIK3C3, PKM, RIGI, TFEB, YY1
